Paper: PMC12119208
Gene lists read by software from the paper's tables and supplementary files (Rummagene). Names were converted to human gene symbols, whatever the organism studied; row order is not kept.

Column: ja5c01732_si_001.pdf-2-Deubiquitinases
Genes (14): CYLD, OTUB1, OTUB2, OTUD6B, OTULIN, UCHL1, UCHL3, UCHL5, USP10, USP14, USP25, USP5, USP8, YOD1
